Source: Rummagene, which extracts columns of genes from supplementary tables. Genes are given as human symbols even where the study used another organism, and not in the table's order.

Genes (1698): GLDN RNF144A RAPGEF4 VPS13C IMMP2L ABHD2 IRS1 CBLB CNTN3 RYBP ZNF704 TMEM51 TANC2 ZBTB16 RELN WFDC1 TPD52 PDE3A NPAS2 PLXDC2 ARHGAP6 TCERG1L EXT1 PLXDC1 CACNA1A PRMT1 NTRK2 MCTP2 PTPRJ UBR4 LRRTM3 FOXO3 UNC5D ME3 CALY MAP3K8 RIPOR2 SMCHD1 NRIP1 P2RY14 KIF16B RFX3 GRIP1 KCNQ1 FRMD4A ATP9A URI1 KSR2 TMEM176B GCLC GLP2R PARD3 LSM14A APBA2 INSYN2A BASP1 HCN1 LDLRAD4 PHLPP1 KCNH5 LNPEP PPARGC1B HDAC9 BACH1 EEPD1 GLRB PTPN13 RFLNA MAPRE2 SH3GL3 TSPAN13 TBC1D9 CRYBG3 ABCA4 IGF1 HMCN1 AKAP19 IQCK AFF3 LHFPL2 SNX29 TMEM108 KHDRBS3 NDFIP2 MEST MTHFD1L CACNA1D ADRB1 ATRNL1 MAGI1 SLC1A2 CNNM1 KCND2 TRAF3 MGAT4C VPS8 TUBE1 SNRPN CSGALNACT2 CTIF NPDC1 FGF1 DIP2B FYN EPHA4 PAWR FUT9 ABLIM1 RTN1 C1orf115 SNAP25 STPG2 ATP6V0E2 ZEB1 ARHGAP10 EXOC4 ZNF516 HS3ST4 PCDH17 SEMA3A ARHGEF9 NPL VSTM2B PDE9A KCNG4 SRCIN1 FBXW11 NWD2 ATR ZDHHC17 PRKAR2B MAN1C1 ZHX2 NXPH1 SH3GL2 GABBR2 RHOBTB3 SIPA1L3 PCDH8 ERC1 ZNF462 MTUS2 PDIA5 EML1 CEP126 PCDH11X SHROOM3 BCAS3 HPCA PAPPA DNM1 FOXP1 AKAP13 LHFPL3 ARHGAP29 PLD5 CAP2 PEX6 SPARC PDE11A TTYH2 PHYHIPL NCALD SLC6A6 FEZF2 TENT4B RAB3C TOX3 NPHS1 TDRD9 PDE4B PCDH7 SEC24B ENOSF1 GFOD1 DLG1 CCDC138 SLC44A5 NBPF1 FAM78B SCN3A SCAI SCN9A KDM1A GRM1 MMD2 FHL2 ABR SLC38A1 HECW2 SND1 RPS6KA2 THSD1 IQSEC3 SUMF1 SNTG1 MPRIP NALF1 BDNF TMEM132B SLCO5A1 PPM1E ATP1A1 SIAH3 TP53BP2 SCG2 STAT3 MYO16 PCP4L1 CCDC88A PKP1 LRRC49 EGLN3 VSX2 NIF3L1 FRAS1 ABCA1 MYOM1 PTPRR DUOX1 DHX32 SYNE1 DOCK8 LHFPL6 SGCD ABCB1 MBP CSRP2 ZNF451 ZNF98 TAFA2 HMGB1 MTSS1 PDE10A TANC1 ST3GAL3 NPNT DNM3 B3GAT1 DYNC2I1 CYLD TCF20 FAT3 IMPG2 CHN1 RYR2 HIP1 CPLX4 ITGB8 GPR158 MMP28 AIPL1 ATP2B2 FAM110B EPHA6 ASCC3 PRR16 MACIR PCDH10 NCOA7 KIF21A RASSF2 MAPK8 SCG5 RRAS2 CCDC93 ASAP2 IGSF9B FBXL7 PMS1 GCC2 STT3B CACNA1B GRM6 KLHL29 LMTK1 NRG2 RABGAP1L TBC1D1 MET CACNG3 KIAA0319 ADAMTS20 TANGO6 LRRC38 TTC32 PLXNA4 RNF152 ZSWIM6 ADGRL1 MEIS1 ACER3 PKIA DRC11 TFCP2 VAPA SDK1 SMPD3 MAPK6 ZFAND5 MPPED2 ARK2C KCNJ6 KCNMB2 AGBL1 DAB1 NLGN4X THSD4 DESI2 AKAP6 CHRNA4 VWC2L SHF ASTN1 LARP4 TMEM132C CALD1 B3GALNT2 STK33 FAM3C SGPP2 NXPH2 MYH7B SH2D4A SMAD9 EPB41L4B HMBOX1 KDM5B SLC7A11 XKR4 TAOK3 SACS ANTXR2 NMNAT3 NDRG1 SLC22A8 GNB3 SLC35F1 BNC2 ENOX1 ZNF804B NFAT5 TRIM9 FMN2 LAMP5 SATB2 SSBP3 PTPRM TENM1 PECR PDZD2 SRGAP2 ESRRG NPTX2 ETNK1 STXBP5 PDZRN3 KCNH8 CACNA2D1 CPNE5 LIPA CARMIL1 FBXO15 PRTG RNF157 CDHR3 GLUD1 APP TENM4 MYO1D BMP3 SLC6A16 CNTN6 ADGRV1 NAV1 DHRSX FAP TRPC1 RHO PHF14 TSHZ2 HSPA12A NIM1K PARP8 PLCD4 FNBP1 RNF217 SYT4 ZNF804A TBL1X TRIM14 EML6 PREX2 PLAAT3 CABLES1 ADGRL3 MT-CYB IGSF3 HPGD LRPPRC NCAM1 AASS OLFM3 DIXDC1 LNX2 DOK5 CAMKMT SERGEF SKOR2 MMP16 KIAA1217 LLGL2 ASTN2 RAPGEF2 KHDRBS2 MTMR7 OSBPL6 KLF12 AKNAD1 CHN2 PTPRD PSG9 SAMD3 STARD9 FBXW7 IRAK1BP1 HEBP1 CCDC171 LDB2 ORMDL1 ATP2A2 VWC2 AUTS2 APIP HERC5 CHRM5 RCAN2 TMEM178B CACHD1 PCBP4 PRSS12 FRYL ARHGAP28 IGSF11 ANKS6 MDGA1 PTPRZ1 POU2F2 ATG7 DISC1 CELF4 SHISA6 TAGLN3 RIN2 LIMCH1 APBA1 SLC25A6 FAM20A DIPK1A ZNF423 GRIA4 ACOT11 TNIK KCNMB4 LPGAT1 TLE4 CNTN5 RGS7 SGIP1 INTS12 MLLT6 SLC2A13 TSHZ3 COL19A1 DOCK7 ST3GAL1 SLC8A3 KLHL13 ATE1 PRTFDC1 C5orf63 RTN4RL1 PM20D2 DEFB119 CCSER1 PRKACB ZPBP FAAH2 GPSM2 CREBZF OXR1 DLGAP2 EHBP1 ASAP1 ZFHX3 LEMD1 APC GCLM FAM234B TNS1 GABRA5 CCDC141 CCNI HPN NT5C2 PLCB1 THRB TOM1L1 CCDC148 CTNND2 RGS16 SLC35D4 CACNA1I PPP2R2C PPP1R13B CRTAC1 FGD4 RAPGEF5 FEZ2 PSG11 ADCY1 CACNB2 MCUB MAP1B RAP1GAP EML5 COL5A1 NECTIN3 COG6 TMTC4 FILIP1L TRPM3 BSPH1 DNAH14 FRMPD1 SUB1 ZCCHC7 OSBPL9 ZNF521 RTTN CPLX3 ZEB2 CELF2 P3H2 TLL1 CWC22 ESAM GRIN2A SPOCK3 RALGPS2 GPR37 CLIP1 ABLIM2 ANO5 APLP2 PKP4 SLC35F4 GRID1 ARFGEF3 TSPAN5 ALCAM PCDH19 GNB5 SEMA6A CA8 PRKAA2 NR2F1 C1orf21 ADGRL2 RORB CDH20 TOM1L2 TSPAN3 DPP6 KAZN TEAD1 SFMBT2 DLG2 CSNK1G3 C3orf70 ARMC9 SCN7A COL5A3 GINS2 ZMYND19 PPP3CC GRK5 UBXN4 CABP2 NIPSNAP3B CECR2 SCN1A AHCYL2 SPTBN4 TULP4 DDC GALNT10 GOLT1B NR6A1 ADCY2 PDE1A PPP2R3A CSMD1 RNF145 CPNE7 COL4A3 PID1 EPHA5 LRRC4C MAP4K3 NTRK1 PHACTR2 PARD6B GAS7 SH3KBP1 ATP1A3 AMPH NDFIP1 NPTX1 CHRNA7 BICD1 OSBPL10 ACKR1 FERMT2 PIK3C2B CLMN TTN EPB41 RASGRF2 HECW1 NEURL1 MAN1A2 CEP164 METTL9 OSBPL8 RALY WSCD1 HS3ST5 NARS2 TAX1BP1 B3GALNT1 CTH ZMIZ1 PPP2R2A ADARB1 PPARA SPATS2L AJAP1 KLHL3 GPM6B C2CD2 SNTB2 DOCK9 PIP5K1B RAD51B CDK6 SOX6 GALNT17 UST KIRREL3 AFF2 SH3D19 APBB2 CAMK2G CRHR1 GULP1 FMNL2 KIRREL2 SCARB2 SPCS3 UBE2E3 GRHL1 DOCK4 SIMC1 UBL3 TMTC2 LNPK NOS1AP BNIP3L MLLT3 RNMT CDIN1 LARGE1 KSR1 KCNC2 FAM124A TRERF1 CDR2 GNG13 GABRB2 GABRG2 MT-CO1 MT-ND1 ANO2 MATN2 SVIL SCN2A PAPSS1 CFAP96 ROR2 LIFR QKI KCTD6 CSRNP3 SRPK1 XRRA1 LRRTM4 CHRM3 BBLN CDHR1 TARS3 HRH2 DRD4 C14orf132 NUDT4 KCNC1 CDH8 FAT4 TMEM132D PSG8 EPB41L3 STX18 SIPA1L1 NTNG1 ABCD2 GRIK2 CYSLTR1 CACNA2D3 GMDS RD3 TAFA4 LGR4 DOCK5 PEX5L TPST1 SSTR1 KANK1 DMD EML4 NRG1 DSCAML1 PROX1 SERPINI1 FRMPD2 TTR SEZ6 FLT1 MRC2 PLCE1 SLC4A7 LIMS1 TTYH1 MEF2C ABL1 FRMD5 ELMOD1 SLC4A10 MYO5B AP3B1 PXDNL PDK1 ZFPM2 DPYSL3 PRKG1 ROR1 CHRNA5 PHACTR1 NME7 SIPA1L2 NALCN ITGB5 NCAM2 TRPM1 HMGCR AFF1 CDH22 TRAK1 UBE2E2 PPARGC1A LRCH1 CAMK1D AGPAT3 ITM2C CDH10 LMO4 PTGER3 CERS6 TTC39C CLNS1A KCTD16 FGF9 RXYLT1 MSR1 TENT5A SLC24A2 CABP5 ARID5B PCSK1N SBSPON RIMKLB FIG4 PMEPA1 RPS6KA3 NEBL MSRB3 CLTC AK4 HS3ST2 AMBRA1 TTC28 GNG2 ETV6 PRKD1 AHR CHST11 ANKRD13A CKB PATJ SASH1 SLC22A15 SREBF2 PLEKHH1 IL1RAPL1 KCNQ3 ZFYVE28 ABI1 GPR180 ST3GAL5 CALB1 ORC2 HIVEP2 BTBD8 SAMSN1 EIF2AK3 TRPC7 SLC25A27 SLC4A8 FAM13C FOXO1 ODF2L CAMK2D ATP8A1 OTUD7A ABCC5 HCN2 ZNF609 FDFT1 FGF12 CYP39A1 KLHL5 KCTD3 MBOAT2 DIRAS2 SCD5 STARD13 FGF13 NPY1R STK35 ST6GALNAC3 CNTN1 PCP4 CNTLN NRP2 VOPP1 CCNJL LRFN5 PRKCQ RCVRN SYK ERC2 PIK3IP1 HACD3 RANBP2 PITPNM2 PHC2 PSD3 ANK1 SERTAD2 NKAIN3 PPP1CC COL25A1 FBXL5 TJP1 ROBO2 PCED1B RASAL2 SMYD3 ZDHHC14 KDR HIBADH PI4K2B BMP7 ZFYVE16 POU6F2 SRGAP3 TMCC1 KLHL23 SPOPL COL4A1 KCNA1 KDM4C FRMD3 JAZF1 PILRA TUBA1B AGBL4 ANKRD33B LONRF2 DTNA LINGO1 CIT VSX1 MED13L USP46 AK9 ANP32B TPRG1 REV3L STAC3 KCNAB1 RERG CYP7B1 CPEB3 FER SUCO AMPD3 GRAMD2B BTBD9 RRAD QPCT LRIG3 WIPI1 TAFA1 TENM2 ATP2C1 LMOD2 MIMS1 GLS B4GALT6 HECTD1 CDH6 SLITRK1 PHACTR3 PCSK6 CLIP4 SORL1 IRX5 STK38 KLHL2 ZNF326 ZMAT4 INSR NFIX HIVEP3 KLHDC8A GUCY1B1 NRXN1 GRB10 STAT5B HIBCH NUP93 ATP8A2 PHTF1 TRNP1 LRRC1 TAB1 UNC79 NFASC AMOTL1 TENM3 FRY IRX6 COBLL1 PTPRO MRTFA PLPPR4 APC2 CADM3 PIGN ADARB2 UNC13B ZBTB24 TBX2 PPP1R12B EPHA7 DEPTOR SGK1 MALT1 BCAT1 THSD7A WASL SCN1B DENND2B WDR17 TMEM179 RGS8 SLIT3 GAB1 SH3BP5 LRMDA GADL1 ZSCAN31 KIAA0825 NTRK3 LRRC3B FIGN SNRK PCDH9 FRMPD4 EPHA3 CCDC13 DOCK10 ZNF385D LUZP2 MB21D2 NUAK1 B3GNT2 CDC42 BMP2K TPM1 CADM2 CHRM2 VGLL4 PAK3 RFTN1 POLR1D PAM PRKD3 PPP1R9A PELI2 TMEM196 RGPD4 DIAPH2 EEF2K TSHZ1 TTLL5 DMBX1 GREM2 INPP4B VSNL1 VAT1L GABRR2 THSD7B PFKP CDH18 COG5 CCDC136 AGTPBP1 ADCY8 TYW1 SAMD5 CXXC4 LYST SLIT2 GREB1L NTM STK3 CST3 KATNIP NRSN1 APPL2 TIMP2 ITGAV WASF3 KIFC3 CPNE4 TTC6 MAML3 PPARG TDRP LRIG2 PRELID2 ACVR1 SNTB1 CEP112 PTPRK GRID2 RALGAPA2 AMIGO1 MID1 USP54 C1GALT1 MMP2 SYTL2 DACH2 ABHD6 SMOC1 PTPRB BCL2L13 SLC3A2 MEGF9 CALM1 SLC12A2 ABCC8 CHODL OGFRL1 JCAD RGS17 FAM135B NAV3 WIPF2 YBX3 ACSL6 KDM2B GPR149 RNF150 TACR1 PDE4D H2AC6 GLRX LMBRD1 PDLIM1 RIMS1 DYNC1I1 SGMS1 LRFN2 BACH2 ITGA8 SLC60A1 ARHGAP21 USP24 LYPD6 C21orf91 KIT ADGRB3 TLE3 SALL3 LEPR MSMO1 TFAP2E OR2L13 ANKRD44 DPY19L1 UTRN MCTP1 NYAP2 USP45 CRY2 NETO1 NGF STK39 PHLPP2 NDNF NOVA1 BHLHE22 TMEM164 TRIM2 RYR3 PTK2 CAMSAP1 TUBB4B GAREM1 ZNF208 ANO3 ABCA8 DGKH TCAIM BAMBI NANS DRD1 RABL3 SERTM1 GRIA1 PLCL2 ERI1 MT-ND4 ATP11A GNAS CFAP299 RTN4RL2 SAMD12 ZFHX2 LSAMP DNMBP SEMA5B FNBP1L KCNB1 UACA AP3S1 FHOD3 REPS2 TIMELESS PPP2R2B CCDC6 PLA2G4C NEGR1 TOP6BL CSMD3 AGL RAP1GAP2 TBC1D32 MYO10 KAT6B RHBDL3 WSCD2 LRRC8B RAB11A NFIA TSPAN9 PACS1 KCNJ3 DENND4C GPR179 TMSB4X PTEN NMD3 ELMO1 PRKCB KCNJ2 DSCAM GRM7 PNPLA8 GALNT13 FBXO34 REEP1 PRDM8 SORCS3 SPATS2 GRIA3 SNTG2 PLOD2 MAPK4 GRK4 PAG1 ENO2 PPP2R5A NCOR2 MAP2K6 NLK HPCAL1 COL4A4 PDE8B PLCH1 PPM1H INTS6L GABRR1 KIAA1328 ARHGAP44 MAGI2 CRMP1 DCC GUCY1A1 PARM1 KCNK3 RAB26 DPYSL5 UNC13C PCDH15 ITGA1 SEC14L5 HMGN3 CNRIP1 ROBO1 MEGF11 FLRT3 ISL1 PTPRS RCAN1 PTPRG IMPDH1 ZDHHC2 CD276 NFIB FRMD4B TPH1 UBE2Q2 CCDC85A ASIC2 CTNNA1 NHS CNTNAP5 LINGO2 TGFBR1 SLC26A4 ROCK2 CELF5 TCF12 SOX5 ATP6V0A1 GPC3 SYN3 CD47 PRKCE JARID2 MAPK10 NCKAP5 KCNH6 SPHKAP SPTBN1 HERC6 SLC8A1 SYNDIG1 PITPNC1 RPH3A PRMT8 DPYD NLGN4Y SHTN1 ELAPOR2 ASB15 DGKI PRPF38B USH2A EFR3A PRICKLE2 INSRR DENND4A PPP1R16B STXBP3 TGFB2 PARP4 CYFIP2 TMEM200A NTN1 LRRN1 GLRA1 MFHAS1 KCNH7 KDM5D EPB41L4A SESN3 PRDM5 GDPD5 NCOA2 GHR CACNG2 PDGFC ZNF536 MPDZ TTC8 DNAJA1 CCNG2 VPS54 CAMK2N1 ITSN1 GBE1 SMYD2 MT-CO2 TNPO1 NLGN1 PLEKHA7 DDAH1 ENAH QSOX2 CDH12 HECTD4 CRB2 AMIGO2 GPRIN3 AFDN TMEFF2 RETREG1 KIAA1614 LIN7A HEATR5A KCNN2 MACROD2 SLC16A10 PRKRA PYGB PDE1C RASD1 CAMK4 CSMD2 MAST4 ACTN1 NRL RAB28 KALRN MCC CFH PDE4DIP SLCO3A1 GRIA2 DPP10 MYRIP LCLAT1 SLC24A4 GALNTL6 CNKSR2 PKIB LPCAT2 HYCC1 KCNB2 SNX25 PCBP3 MRPS30 TRMT9B NOL4 SPRED2 RALYL RAB3IP RASGEF1B FEZF1 DNAH17 STMN1 RBP3 LRRC7 PEA15 KCNIP4 LAMA2 ACBD6 SEMA3C CCDC92 PCDH11Y IGF2BP2 ACSS3 ITIH5 EDIL3 SH3BGRL RAPH1 MYO9A LANCL2 ELOVL5 FSTL4 TRANK1 GALNT2 PRKCA TMEM260 SEMA3E NRG3 KIAA1549 ABHD3 SEL1L3 LHX4 ALK PTPRT AMMECR1 SLC24A3 ACTR3C SIX3 BCL6 PDZRN4 TMTC1 ANKRD29 CC2D2A HUNK MT-CO3 ARHGAP32 ARL6 PLPPR5 TMEM38A ZFHX4 ANOS1 AVL9 EPHB2 DGKD PGM5 TLK1 BRINP1 ACSL3 TGFBR2 DCLK2 CACNA1C ADAM23 GALNT14 TAF1B NINL RELCH COMMD1 ST6GAL2 MMS22L DOP1B ST18 ELOVL4 CHPT1 RGPD3 TJP2 PLXNC1 LAMB1 TRPC4 SFI1 ATXN1 PPP3CA DPY19L2 CPD RAP1A ANO10 ST8SIA1 LRP1B FHIP1A KIRREL1 USP49 LRRN3 QTMAN WWOX CTNNA2 DNER MAP3K5 MAP2 TCF4 GNB1 CLSTN1 SLC29A4 SYT9 SHANK2 SULT1C4 ANKS1A CBFB GPM6A SMOC2 PCP2 HIF1A KIAA1671 NPTN VDAC1 B3GALT1 NAB1 SQLE LTBP4 ADCY5 GPRC5B CTTNBP2 CDON CDH9 DGKE SDK2 PFKFB3 CUX2 SLC16A7 LRP8 MGLL NSG1 GNAL MGAT5 TMEM131 FHIT OSBP2 LURAP1L BHLHE40 PRICKLE1 DTD1 RAP1GDS1 HERC3 UBA2 RASSF8 RAB30 FAM13A SORBS2 CHD7 SPAG16 SYBU GLMN EXOC5 BCL9 BBS9 COL4A2 RUNX1T1 DLGAP1 MT-ATP6 GRIK1 KCND3 IL1RAP TOX PDCD4 MEIS2 NEK10 DOCK3 TRPS1 PLEKHA5 SSH1 P4HA1 PLEKHD1 LRTM1 ZNF618 KLHL8 SPEN FAM184A HLTF MAP4K4 R3HDM2 RERE ZNRF2 SLC2A3 GPR137B PBX1 TUBB2B CNTNAP2 GAB2 NELL2 MAGI3 PLPPR1 CACNA1G WNK2 FASTKD1 GLCCI1 CNTN4 CNTNAP4 GALNT7 ATXN7L1 ANKS1B CACNA1H TMEM200C ABCA5 GPC6 SETBP1 PLEKHA6 PCSK5 DOCK1 OPCML MCF2L2 DOK6 AANAT PLCL1 TACR3 SRRM3 ATP2B1 SDC2 LRRC37B VAV3 ABAT CDH2 PITPNA PIAS1 MROH9 DAAM1 FMNL3 DLG5 L3MBTL4 EBF1 PAQR3 SLC22A23 CEMIP2 DACH1 PGCKA1 LAMA3 TMEM229B NPAS3 ALG1 MAN1A1 GNAO1 EZR CCSER2 GUCY1A2 FAM171B HHIP NDST3 ST6GALNAC5 ULK3 FNDC3B TSPAN11 KIF13A TRIB2 ARL5C XYLT1 GSG1 CMSS1 PTPRN2 MYT1L BAZ2B PPM1L DGKB ZNF608 LRRFIP1 YEATS2 GAP43 ARL15 PEAK1 VSTM2A TLE1 GRM5 CDH11 ANKH C8orf34 STXBP5L FHL1 CADPS2 SPOCK1 SLITRK6 NIPAL2 PCOLCE2 PTPN3 RNF169 NREP FGF14 ERBB4 JAM3 SLC1A7 TAFA5 ADD3 FBN1 TXNDC11 SLC6A11 CLMB B3GLCT ADAM19 SLF1 JPH4 FAM13B CHSY3 AKAP9 CABP1 ENO4 KCNIP2 TMEM117 ARHGAP26 ADAM22 PLCB4
Column: mmc2.xlsx-RNA_BC_markers-gene
Caption: With this dataset, we computed the DEGs and DARs for cell classes and types (**Table S1**)  Table S1. Differentially accessible regions and differentially expressed genes, related to Figures 1 and 2

Genes (259): HPCAL1 VGF PTPRM ARK2C FGF14 ATRNL1 SYT9 LONRF2 PLCH1 UBE2E3 DRD2 SEZ6L CLMN LGR4 OSBPL6 ADGRL2 ANO4 CMYA5 SCUBE3 CALB1 HECW2 FOXO1 CTTNBP2 KCNG2 CEP85L DLC1 TMEM47 MYO10 MAP7 NHSL1 PPFIBP1 MYRIP KLHL1 MDGA1 DPP6 PITPNC1 FAM110B PDE10A BSG TMCC2 C7 MAML3 WASF3 ACAP2 GAB2 HOMER1 NAV3 ZFHX3 PRICKLE1 GFRA2 KCNJ6 PCDH11X PRR16 CEP126 GPR37 KLF12 PDE7B PACS1 IGSF11 TSPAN5 UNC80 ISL1 DSCAM GPR158 GULP1 FAM135A TMTC4 NR3C1 PRKCE ANK3 CTNND2 RAP1GAP2 MLXIP PDE4DIP NALCN RASGRF1 PCDH11Y DAPK1 INPP4B JARID2 DOK5 PBX3 RNF150 CMSS1 MGAT4A NCKAP5 MEGF11 VSTM2B PRPSAP1 PKNOX2 HSPA12A BICD1 THSD7B MAPK4 EPB41L3 PRKD1 FAM107B SH3RF3 NT5DC1 LMO1 ROBO1 HMX1 HIP1 RBM33 FGD4 PAWR ZFPM2 MEIS1 SPOCK1 KIF16B UBE2E2 PKD2L1 DTNA PKIA SPP1 NAPEPLD MEIS3 SEMA5A CBLB PCDH9 KCNJ12 HMGCS1 NR3C2 CAMK1D KCNQ5 PLCL2 SUSD4 PLD5 RABGAP1L SSH2 SDK2 CACNG5 RUNDC3B FCHSD1 JCAD SYBU HS3ST3A1 GPR137C TENM2 NTRK1 SLC35F3 NBEA UNC5D PDE3A MAST4 RYR3 FARP1 HS6ST2 GPC5 PTPRG DHX40 NRSN1 FRMD4A CDH4 DACH1 IFT172 GALNT1 CACNA2D1 PTPRN NRG2 ANKRD29 HMCN1 PEX5L MAP2 ESRRG ATP2B1 ARAP3 RHBDL3 FHIP1A LRRC39 RAI14 CDC42BPA ADAMTS17 SLC12A2 DLG5 KLHL23 CPLX2 SLC30A4-AS1 LMO4 DPY19L3 PTPRK NAALAD2 SLC24A2 NKAIN2 RGS9 CPNE4 LHX1 RUNX1T1 FSTL4 CDH13 PTPRZ1 SORL1 DIRAS2 PCP4 COCH PARD3 ASTN2 STK39 GAREM1 DLGAP2 MTUS2 APP EML5 MITF MID1 TOX3 NRCAM ADAMTSL3 GPC1 FILIP1L A2M PTPRO RALYL GRID2 PRKCB GPRIN3 TMOD1 CACNA1C MAGI3 C8orf76 RBMS3 PPP2R2B SPOCK3 GPR137B BCAT1 FAM171A1 KCNIP1 GUCY1A2 C14orf132 NRXN2 RERG PLCXD3 RANBP17 SULF2 FAM20A CNTN3 PPP2R5A USO1 NRXN1 VEGFC TBC1D1 SYT1 DOK6 TENT5A SGCD ZNF804A ITGB5 KLHL32 SYNPR EPHA3 KHDRBS2 B3GAT2 SNAP91 SGIP1 ATP6V1F SCD5 FSTL5 PDGFD ATP1B1
Column: mmc2.xlsx-RNA_HC_markers-Unnamed_0; mmc2.xlsx-RNA_HC_markers-gene
Caption: With this dataset, we computed the DEGs and DARs for cell classes and types (**Table S1**)  Table S1. Differentially accessible regions and differentially expressed genes, related to Figures 1 and 2

Genes (176): CREM FOXO1 PAX6 ZKSCAN1 SOX4 TFAP2B RUNX1 ATF4 ZBTB7C MZF1 MECOM PPARD TFCP2 NR2F1 ARNT2 FOXO3 ZNF341 SIX3 RORA FOXK1 HSF1 TBX2 NFE2L1 SREBF1 BACH2 STAT2 SOX5 OVOL2 HMBOX1 TFAP2A ZNF274 PKNOX1 ARID3A HLTF ATF2 ARID3B KLF12 HIF1A ELF1 FOXP1 PBX1 ZEB1 ATF6 RXRA USF2 DBP PPARG SMAD5 FOXK2 MEF2A HSF4 NFIB PLAG1 ESRRG TEAD1 ZNF135 HLF MLXIPL NR2C1 ZBTB7A TCF7L2 BMAL1 NFIC CUX2 PKNOX2 NFKB1 ESRRB NR4A2 MEF2D NRL KLF13 BHLHE40 NR6A1 KLF16 ESRRA NR1D2 RFX3 TEF ZFX CRX ZNF382 NFIL3 CREB1 ELK4 MAX NR3C2 NPAS2 SMAD3 ZNF24 NFE2L2 RBPJ MNT KLF9 RFX7 ZBTB18 E2F3 MGA JUNB MITF MAZ RUNX2 JUND BACH1 KLF3 RFX2 FOXJ3 REL ELF2 MEIS2 TFDP1 ARNT RARB NFIA NR2F6 NFATC3 STAT5B VSX2 VAX2 NFYC BHLHE41 CTCF ETV5 HIC2 HSF2 POU6F2 NR2C2 YY1 LIN54 ZNF281 MLXIP PROX1 ZNF148 RORB THRB TFAP2E OTX2 FOXN3 MEIS3 SOX12 BCL6 SP3 CLOCK POU2F1 POU2F2 ESR2 ZNF423 TFEB BHLHE22 SCRT1 MEIS1 STAT3 GRHL1 SREBF2 TCF4 SP4 CUX1 VEZF1 MXI1 PBX3 JDP2 JUN TCF12 HMX1 NR3C1 NFAT5 ETV6 ESR1 IRF2 ARID5A NR1D1 KLF6 MEF2C NRF1 SOX6 ZNF652 LHX4
Column: mmc6.csv--TF
Caption: and the TF activity at the major cell class level can be found in **Table S5**  Table S5. TF module information, related to Figure 4

Genes (215): FOXP1 SP4 RORB PKNOX1 RBPJ RXRB NR3C1 CRX MLXIPL ZNF135 ARNT ETV5 GABPA KLF16 PLAG1 NFIL3 NRL STAT5B SMAD5 XBP1 ZNF24 ARNT2 MLXIP BMAL1 NFYC ESRRB ZNF263 SCRT1 ZEB1 HSF4 ZNF423 MEIS1 CUX2 NR3C2 HSF2 NFYB ELF2 CUX1 SIX3 POU6F2 ZBTB7A BACH1 NFAT5 ESR1 TCF12 SP1 PBX3 NFIA TEAD1 SMAD3 FOXN3 CREB1 NR2C1 YY1 RXRA SOX12 RFX1 IRF2 CLOCK SOX5 MEF2D HLF ATF4 TBX2 NR2F1 SOX4 E2F3 FOXJ3 THAP11 ZBTB7C TEF ELK4 MAFG ARID5A ZNF143 FOXK2 NFATC3 MEF2A TCF7 KLF9 FOXO3 PAX6 ESRRA BHLHE40 SMAD4 POU2F1 ELF1 RFX4 ZNF75D CTCF HMX1 TFAP2B NFIC CREB3L2 OVOL2 NFE2L2 OTX2 VSX2 HINFP ZFX ATF1 MITF RARA MAX CREM ZNF341 ZNF382 SREBF1 RFX3 PBX1 DBP JUN TCF7L2 IRF3 BACH2 RFX7 MLX ZNF682 FOXO1 ZNF140 NPAS2 VAX2 HLTF MEF2C NR1D2 PKNOX2 HSF1 LIN54 SOX6 ZNF684 SREBF2 MAZ ZNF282 BHLHE22 ZKSCAN1 REL NR2C2 STAT1 MEIS2 E2F4 STAT2 PPARG MEIS3 JUNB TFDP1 TFCP2 RUNX1 ETV6 STAT3 MYBL1 POU2F2 MNT PRDM4 HMBOX1 BCL6 BHLHE41 SP2 USF2 KLF13 ETV4 NR4A2 ZNF652 ARID3B RFX2 JUND POU6F1 NR1D1 HIC2 TCF4 NRF1 ARID3A RORA GRHL1 THRB ZNF148 RUNX2 ZNF317 TFEB CREB3 ESR2 TFAP2E KLF12 ZNF740 SNAI3 NFKB1 ESRRG MECOM MGA ZNF354C ATF6 PPARD NR2F6 MXI1 TFAP2A ZNF281 MZF1 VEZF1 JDP2 NR6A1 SP3 KLF3 PROX1 ZNF274 KLF6 ZBTB18 NFE2L1 USF1 ATF2 ZNF528 HIF1A FOXK1 LHX4 TBP RARB NFIB
Column: mmc5.csv--TF
Caption: of TFs was six (Figure 4B). The full TF-target list can be found in **Table S4**  Table S4. TF-target relationships, related to Figure 4

Genes (211): USF1 ZNF148 NPAS2 ZKSCAN1 ZBTB18 ESRRA POU2F1 RFX7 TCF7L2 BACH2 ARID3B NR2C2 TBX2 SMAD3 ZNF24 ZNF75D SOX4 PBX1 ZNF740 TCF12 ELF1 OTX2 IRF2 ZBTB7A ARNT GABPA POU2F2 NRL ZNF354C JDP2 BHLHE41 ZNF281 MECOM SP2 SIX3 NFIC MEF2D HIF1A ZNF382 SREBF2 ATF1 RUNX1 E2F3 PBX3 RBPJ THRB PROX1 BMAL1 NR1D2 ELF2 YY1 NR6A1 NFE2L2 TFAP2B HIC2 HMX1 PPARD RFX2 ZNF423 RXRA TCF7 PAX6 MYBL1 VEZF1 TFAP2A JUNB BHLHE40 MEIS1 TCF4 KLF13 MXI1 ARNT2 XBP1 ATF2 MNT STAT3 RFX3 LHX4 SNAI3 BHLHE22 LIN54 SOX12 ZNF684 FOXO3 NR2F6 RORA SP4 KLF3 KLF12 SMAD5 CREB3 ZNF528 FOXN3 ATF4 BCL6 SMAD4 ZNF652 MAZ MEIS3 CRX NFE2L1 NFYB RUNX2 HLTF GRHL1 ATF6 MGA TEF MLXIPL ETV5 TFDP1 FOXK2 SREBF1 MLX JUND NR2F1 MAX MZF1 STAT2 HSF1 JUN MLXIP ARID5A NFAT5 NFATC3 HSF2 CUX1 HMBOX1 ZBTB7C IRF3 TBP SOX5 HINFP SCRT1 ELK4 ETV4 ZFX ZNF135 ZNF274 SP3 MEF2C NFKB1 NR1D1 RORB PKNOX2 TEAD1 OVOL2 HSF4 ZNF317 SP1 PPARG POU6F1 NR4A2 ZNF341 ZNF263 MEF2A KLF16 ESR1 RARA ETV6 FOXO1 CLOCK CTCF PKNOX1 NFYC NFIL3 CREM NFIB ZNF143 VAX2 RFX4 CREB3L2 TFAP2E ARID3A THAP11 ESR2 SOX6 RARB DBP ZEB1 HLF MEIS2 ZNF140 KLF9 CUX2 PLAG1 MITF STAT5B POU6F2 ZNF682 CREB1 REL RFX1 TFCP2 STAT1 KLF6 ESRRB FOXP1 FOXJ3 MAFG NRF1 NFIA TFEB NR3C1 ESRRG VSX2 BACH1 FOXK1 NR3C2 NR2C1 ZNF282
Column: mmc7.csv--Supplementary_Table_6_TF_out-degree_in_the_TF_network_related_to_Figure_4
Caption: the overlapping between their targets and the TFs in each of the 10 modules (**Table S6**)  Table S6. TF out-degree in the TF network, related to Figure 4

Paper: PMC10300490
